Source: Rummagene, which extracts columns of genes from supplementary tables. Genes are given as human symbols even where the study used another organism, and not in the table's order.

Genes (81): ACP5, ACY1, ADGRF5, ADH1A, ADH1C, ADH4, ADIPOQ, AGRN, ALB, ALDH1A1, ALDOB, APLN, APLP1, APOF, ART3, ATF6B, AZGP1, CADM2, CCN5, CD163, CDNF, CFI, CHGB, CHRDL1, CNTFR, CPLX2, CPM, CRIP1, CRP, CRYZL1, CTSA, CYP3A4, DCUN1D5, DKK3, DSG2, EHMT2, EPHB6, F9, GLTPD2, GPD1, GUSB, HTRA1, IGF2R, IGFBP2, IGFBP5, IL36A, JTB, KRT7, LECT2, LGALS3BP, LOC102724197, LSAMP, MRC1, MXRA8, NEGR1, NOTCH3, NOTUM, PLAT, PSAT1, PTGDS, RGMB, SCG3, SDC3, SELE, SERPINE1, SEZ6L, SHBG, SIGLEC7, SLITRK1, SPOCK3, SSR1, TFPI, TGFBR3, TMCC3, TNFAIP6, TP53I11, TPMT, TPP1, UNC5D, UROS, VOPP1
Column: ijms-23-07983.nxml--Entrez_Gene_Symbol
Caption: Proteins significantly associated with total AHI as a continuous variable are presented in **Table 2**  The 84 proteins significantly associated with the apnea–hypopnea index (AHI) after 5% FDR correctionSELESHBGAPLP1DSG2PLATSERPINE1ALBSCG3CD163NEGR1SEZ6LTFPIACY1TP53I11ADGRF5ART3IGFBP5IGFBP2AGRNADH4CRIP1CRYZL1CPLX2ACP5LGALS3BPTMCC3ADIPOQALDH1A1VOPP1RGMBIL36AMXRA8APOFDCUN1D5TGFBR3DKK3GUSBALDOBEHMT2GLTPD2SSR1LSAMPCADM2ADH1CKRT7ADH1ANOTCH3WISP2ATF6BSIGLEC7HTRA1GPD1LECT2UNC5DCNTFRCRPTNFAIP6CHRDL1EPHB6PSAT1APLNCFINOTUMSPOCK3SDC3TPMTSLITRK1CTSAIGF2RDUSP13CHGBCYP3A4UROSGGT2JTBTPP1CPMCDNFAZGP1F9MRC1PTGDS

Paper: PMC9317550
